Paper: PMC11653163
Source: Rummagene, which extracts columns of genes from supplementary tables. Genes are given as human symbols even where the study used another organism, and not in the table's order.

Column: MNFR-68-2400509-s001.docx-1-Acronym
Genes (7): ABCA1, ABCG5, ABCG8, CD36, MTTP, NPC1L1, SCARB1
